Paper: PMC2118398
Source: Rummagene, which extracts columns of genes from supplementary tables. Genes are given as human symbols even where the study used another organism, and not in the table's order.

Column: jem2032201.nxml--Receptor
Caption: nM affinity (Fig. 8 B), and demonstrated high selectivity for CXCR7 over other CXCRs (**Table I**)  Cross-reactivity of CCX754 for other CXCRsCXCR1CXCR2CXCR3CXCR4CXCR6CX3CR1CXCR7
Genes (9): CCR1 CCR2 CCR3 CCR4 CCR5 CCR6 CCR7 CCR8 CCR9

Column: jem2032201.nxml--Receptor_1
Caption: nM affinity (Fig. 8 B), and demonstrated high selectivity for CXCR7 over other CXCRs (**Table I**)  Cross-reactivity of CCX754 for other CXCRsCXCR1CXCR2CXCR3CXCR4CXCR6CX3CR1CXCR7
Genes (7): ACKR3 CX3CR1 CXCR1 CXCR2 CXCR3 CXCR4 CXCR6
